Paper: PMC6727866
Source: Rummagene, which extracts columns of genes from supplementary tables. Genes are given as human symbols even where the study used another organism, and not in the table's order.

Column: main.nxml--Unnamed_0
Caption: A single sucrose formulation presented acceptable physico-chemical properties for micropellet processability (**Table 1**)  Main physico-chemical properties of various sugar/polymer-based micropellet formulations, without vYF. A single sucrose formulation was added as controlFormulation designations and compositionsF1F2F3F4F5F6F7F8F9F10F11
Genes (9): ATP5PF, F10, F11, F2, F3, F5, F7, F8, F9
